Gene lists read by software from the paper's tables and supplementary files (Rummagene). Names were converted to human gene symbols, whatever the organism studied; row order is not kept.

Genes (8): ACADM, ACSL1, ACSL6, APOA1, APOA5, AQP7, MDH2, RXRB
Column: gkt1277.nxml--Unnamed_0
Caption: increased risks of neck relapse, distant metastasis and poor disease-free, disease-specific and overall survival (**Table 4**)  Cox regression analysis of different time-to-event clinical traits with the RXRB-causal networkHazard ratioMDH2RXRBAPOA1AQP7ACADMACSL1APOA5ACSL6

Paper: PMC3950678
